Source: Rummagene, which extracts columns of genes from supplementary tables. Genes are given as human symbols even where the study used another organism, and not in the table's order.

Genes (40): ABLIM2, ACAT1, ACVR1C, ANKRD50, BCAT1, BNC2, CACNA1C, CDH4, COL1A2, CRABP1, DLL1, DTNA, EMILIN1, EPHA8, ERRFI1, ESPN, FGF8, FMNL2, GRIP1, HOXC6, HOXD4, HOXD9, IGF1, IRX3, KCNJ12, KCNK2, LTBP4, MAN1C1, MXRA8, NEDD4L, OLFML3, OSBPL3, RGMA, ROR2, SCARA5, SMAD3, STK39, TBX15, TGFBR2, ZIC1
Column: PATH-265-316.nxml-Table_2-Gene_symbol

Genes (38): ABLIM2, ABLIM3, ACTC1, CACNA1S, CACNA2D3, CAV3, CCND3, COL15A1, COL25A1, COL4A1, CORO1C, DNMT1, ELN, ENPP6, EPHB3, EPS8, FZD4, FZD7, GNAS, HIP1, HRC, ISLR, LAMC1, LY6E, MAST4, MYL1, NCALD, NEB, NFIA, PLXNA2, PPP1R14A, PRICKLE1, RYR1, S100A4, SMOC1, SVIL, TNFRSF19, UBE2E3
Column: PATH-265-316.nxml-Table_3-Gene_symbol

Genes (2332): AADACL2, AAR2, AARD, AATF, ABCA2, ABCB4, ABCB9, ABCC12, ABCC9, ABCG4, ABHD1, ABLIM1, ABR, ABTB3, ACAP1, ACE, ACOT12, ACOT7, ACOXL, ACP5, ACR, ACSL1, ACSM1, ACSM3, ACTA1, ACTG2, ACTL7B, ACTN3, ACTR3C, ACTRT2, ACTRT3, ACVR1C, ACVR2B, ACVRL1, ADAD1, ADAM12, ADAM18, ADAM2, ADAM23, ADAM28, ADAM32, ADAMTS13, ADAMTS16, ADAMTSL3, ADAP1, ADAR, ADCK5, ADCY1, ADCY4, ADCY7, ADCY8, ADCYAP1, ADD3, ADGB, ADGRB1, ADGRF3, ADGRG6, ADGRG7, ADGRL4, ADH1C, ADH6, ADHFE1, ADIRF, ADORA1, ADRA2C, ADRB3, AGAP2, AGBL2, AGBL4, AGR2, AGR3, AGXT, AHCY, AHSP, AIM2, AKAP10, AKAP8, AKR1C2, AKR1E2, AKR7L, ALDH1A2, ALDH2, ALDOC, ALKAL1, ALLC, ALOX12, ALOX15B, ALPG, ALPI, ALPL, ALS2CL, ALX1, ALX4, AMBP, AMIGO2, AMIGO3, AMN, AMPD2, AMPD3, AMPH, AMT, ANGPT1, ANGPT2, ANGPTL6, ANK1, ANK2, ANKFN1, ANKH, ANKK1, ANKRD11, ANKRD22, ANKRD23, ANKRD30B, ANKRD33, ANKRD39, ANKRD44, ANKRD65, ANKS1B, ANKUB1, ANO2, ANXA1, ANXA11, ANXA3, ANXA6, AOC3, AP1M2, AP2M1, APBB1IP, APCDD1, APLNR, APLP1, APOBEC3A, APOBR, APOL1, APOL3, AQP1, AQP11, AQP2, AQP6, ARAP1, ARF5, ARHGAP15, ARHGAP24, ARHGAP25, ARHGAP29, ARHGAP8, ARHGEF2, ARHGEF3, ARHGEF4, ARHGEF7, ARID5A, ARL14, ARL4C, ARL5C, ARL9, ARMC3, ARPP21, ARRB1, ARSI, ART1, ART3, ARTN, ASAP3, ASB10, ASB15, ASB2, ASB4, ASCL5, ASGR1, ASIC4, ASPA, ASPG, ATAT1, ATF7IP, ATF7IP2, ATG9B, ATL1, ATN1, ATP10A, ATP10B, ATP11A, ATP13A1, ATP2C2, ATP4B, ATP6V0A1, ATP6V0D2, ATP8A2, ATP8B1, ATP9B, ATXN7L1, AVPR1A, AXDND1, AXIN2, AXL, AZU1, B3GNT7, B4GALT1, BANF2, BANK1, BARX2, BBOX1, BCAM, BCAN, BCAR1, BCAS1, BCAT1, BCL2L1, BCL6, BCL6B, BCL7C, BCL9L, BCR, BDNF, BEAN1, BEND6, BEST1, BHLHA9, BHLHE23, BICDL2, BIN2, BMI1, BMP1, BMP4, BNC1, BNC2, BOLL, BPIFB2, BRF1, BRINP1, BRSK2, BTBD19, BTBD2, BTBD3, BTC, BTG4, BTNL8, C10orf62, C10orf71, C10orf90, C12orf56, C15orf62, C19orf12, C1GALT1C1L, C1QA, C1QB, C1QL2, C1QTNF1, C1QTNF7, C1R, C1S, C1orf141, C1orf159, C1orf198, C1orf210, C1orf35, C1orf87, C1orf94, C20orf204, C2CD4B, C2orf81, C4BPB, C6orf141, C6orf15, C7orf33, C8orf48, C8orf82, C9, C9orf50, CA1, CA10, CA13, CA3, CABP1, CACHD1, CACNA2D4, CACNB2, CACNB4, CACNG6, CADM1, CALCR, CALHM4, CALML4, CALML5, CAMK4, CAMP, CAPN3, CARD11, CASP10, CASP8, CATSPERT, CATSPERZ, CAV2, CAVIN2, CBLN2, CBLN3, CBLN4, CBS, CBX1, CBX2, CBY2, CC2D2B, CCBE1, CCDC102A, CCDC116, CCDC141, CCDC154, CCDC166, CCDC175, CCDC181, CCDC185, CCDC198, CCDC200, CCDC68, CCDC73, CCDC78, CCDC80, CCDC81, CCDC83, CCDC85A, CCDC85C, CCDC89, CCDC90B, CCL1, CCL11, CCL13, CCL15, CCL27, CCL28, CCL5, CCL7, CCL8, CCM2L, CCN2, CCN5, CCNA1, CCNI2, CCNO, CCNT1, CCR6, CCZ1B, CD14, CD180, CD19, CD1A, CD1B, CD1C, CD1E, CD200R1, CD22, CD248, CD300A, CD300LB, CD34, CD38, CD55, CD74, CD79B, CD80, CD8A, CD8B, CDA, CDC50B, CDCP1, CDH17, CDH26, CDH3, CDH5, CDHR5, CDK2AP1, CDK2AP2, CDKL2, CDKN1B, CDPF1, CEACAM1, CELSR1, CEP128, CERS4, CES4A, CETN1, CFAP100, CFAP161, CFAP184, CFAP36, CFAP410, CFAP45, CFAP46, CFAP69, CFAP97D1, CFH, CFLAR, CGREF1, CHADL, CHAT, CHCT1, CHD5, CHFR, CHI3L1, CHMP7, CHP2, CHRM1, CHRNB3, CHST1, CHST14, CHSY1, CIART, CIB4, CIMAP2, CIROZ, CIT, CITED4, CIZ1, CLCN1, CLDN11, CLDN14, CLDN16, CLDN7, CLDND2, CLEC11A, CLEC14A, CLEC17A, CLEC4A, CLIC6, CLMP, CLN6, CLRN1, CLRN3, CLSTN2, CLUL1, CLXN, CMKLR2, CMPK1, CMPK2, CMSS1, CMTM5, CNBD1, CNDP1, CNGB3, CNMD, CNNM1, CNNM4, CNOT11, CNOT12, CNR1, CNTFR, CNTN1, CNTNAP5, COASY, COCH, COL12A1, COL18A1, COL19A1, COL1A1, COL1A2, COL21A1, COL23A1, COL24A1, COL27A1, COL28A1, COL3A1, COL6A3, COL8A1, COL9A1, COL9A2, COL9A3, COLEC11, COLQ, COMT, COPS9, CORO2B, COX16, COX4I2, COX7A1, COXFA4L2, CPA3, CPD, CPM, CPNE2, CPNE7, CPNE8, CPSF3, CPT1A, CPT1C, CPT2, CPXM1, CPXM2, CR1, CRABP1, CRAT, CRB3, CREB3L1, CREB5, CRH, CRHBP, CRX, CRYAB, CRYGD, CRYGN, CSGALNACT1, CSMD1, CSMD2, CSNK1A1L, CSPG4, CSRP1, CST6, CST8, CST9, CTF1, CTNNA2, CTNNA3, CTPS1, CTRB1, CTRB2, CTSF, CTSW, CTXN3, CUBN, CWH43, CX3CR1, CXCL17, CXCL5, CXCR1, CXCR2, CYB5R3, CYFIP2, CYGB, CYP1B1, CYP21A2, CYP26C1, CYP2W1, CYP3A43, CYP3A5, CYP7B1, CYRIA, CYTL1, DAGLB, DAO, DAW1, DAZAP1, DBF4B, DBH, DBNDD1, DBNDD2, DCAF4L2, DCANP1, DCC, DCDC2, DCHS2, DCLK1, DCLK3, DCN, DCSTAMP, DDAH1, DDIT4L, DEF6, DEFB123, DEFB124, DENND1C, DENND2A, DES, DEUP1, DGKD, DGKH, DHRS2, DHRS3, DHX40, DHX58, DIDO1, DIO2, DIP2C, DIRAS3, DISC1, DIXDC1, DLC1, DLEC1, DLG2, DLG4, DLGAP2, DLGAP4, DLX4, DLX5, DMAP1, DMP1, DMPK, DMRTA2, DNAAF5, DNAH10, DNAH17, DNAH2, DNAH3, DNAH9, DNAI2, DNASE1, DNMBP, DNMT3A, DOC2A, DOC2B, DOCK9, DPH1, DPH7, DPP6, DPYS, DRD1, DRD4, DRD5, DRGX, DSC2, DSC3, DSCAM, DSG1, DSG2, DSPP, DTHD1, DTNA, DUS1L, DUSP26, DYM, DYNLRB1, DYNLT4, DYNLT5, DYSF, E2F8, EBF1, EBLN1, EBPL, ECE1, ECEL1, ECHDC2, ECRG4, EDNRB, EEIG1, EFCAB10, EGFL7, EGFLAM, EGFR, EHBP1L1, EID3, EIF2AK4, EIF3L, EIF4E, EIF4EBP3, ELAVL4, ELMO1, ELN, ELOA2, EMC4, EMILIN1, EML1, EMP3, ENC1, ENGASE, ENO2, ENO3, ENPP2, ENTPD1, ENTPD2, EPB41L1, EPHA1, EPHB6, EPHX1, EPHX3, EPM2A, EPPK1, EPS8, ERG, ERICH3, ERMAP, ERMN, ERP27, ERVMER34-1, ESPNL, ETS1, ETV1, ETV3L, EVC, EVI5, EXD3, EXOC1, EXOC3L1, EXOC3L2, EXOC8, EXOSC2, EXOSC9, EXT1, F10, F11, FAAH, FABP6, FABP7, FAM107A, FAM107B, FAM131A, FAM131B, FAM131C, FAM162B, FAM163B, FAM174B, FAM181A, FAM184A, FAM20A, FAM216B, FAM221A, FAM237A, FAM3B, FAM43B, FAM53C, FAM76A, FAM78A, FANCF, FANCI, FAP, FARP1, FASTKD5, FAT4, FBLIM1, FBLL1, FBLN2, FBP2, FBRSL1, FBXO17, FBXO43, FBXO47, FCGRT, FCN2, FCN3, FCRL6, FCRLB, FER1L5, FERD3L, FERMT2, FES, FFAR1, FFAR2, FGD5, FGF20, FGF23, FGFR2, FGFR3, FGR, FHIP1A, FIBCD1, FIGNL1, FKBPL, FLI1, FLOT1, FLVCR2, FMN1, FMO1, FNDC10, FNDC7, FOLR1, FOXB2, FOXC2, FOXD2, FOXE3, FOXF1, FOXI2, FOXL1, FOXP1, FOXP2, FOXR1, FRAS1, FREY1, FRK, FRMD4B, FRMD6, FRY, FRZB, FSCN1, FTMT, FUOM, FUT5, FUT8, FXYD2, FYB1, FYB2, FYN, FZD1, FZD2, FZD6, FZD7, FZD8, G0S2, GAB2, GABBR1, GABRA1, GABRA4, GABRB1, GABRB2, GABRG2, GABRR1, GAL, GALC, GALK1, GALNT10, GALNT14, GALNT15, GALNT3, GALNT6, GALR1, GAPT, GAREM1, GAREM2, GAS2L1, GASK1B, GATA2, GATA4, GATA5, GCA, GCC1, GCC2, GCK, GCLC, GCM2, GDF10, GDF3, GDNF, GET4, GFAP, GFI1, GFRA2, GH2, GHSR, GIMAP8, GINS2, GIPC2, GJA3, GJA4, GJB2, GJB3, GJB5, GJB6, GJD4, GLB1L3, GLP2R, GLRX, GMEB2, GMPPA, GNAT2, GNG11, GNGT1, GNGT2, GNLY, GNMT, GNRH2, GOLGA5, GPD2, GPER1, GPIHBP1, GPN2, GPR137, GPR149, GPR150, GPR162, GPR17, GPR171, GPR180, GPR37, GPR45, GPR55, GPR6, GPR62, GPR68, GPR87, GPRC5A, GPRC5B, GPT2, GRAMD1B, GRB14, GRB7, GRHL3, GRIK1, GRIK5, GRIN2D, GRIP1, GRM1, GRM4, GRTP1, GRWD1, GSAP, GSDMA, GSTM5, GSTP1, GSX1, GTSF1, GUCA2A, GYPC, GZF1, GZMB, H1-1, H1-3, H1-7, H2AC12, H2AC14, H2AC4, H2AX, H2BC10, H2BC14, H3-4, H3C12, H3C6, H3C8, H4C9, HABP2, HACD3, HAL, HAMP, HAS1, HAUS5, HAUS6, HAVCR2, HCLS1, HCN1, HCRTR2, HDAC11, HDAC9, HEATR9, HEPACAM, HEPHL1, HEY1, HHATL, HIC1, HID1, HLA-DQB2, HLA-F, HMGN3, HMSD, HMX2, HMX3, HNF1B, HNF4A, HNF4G, HNRNPF, HOOK2, HOPX, HORMAD2, HOXA1, HOXA10, HOXA6, HOXA9, HOXB1, HOXB2, HOXB3, HOXB6, HOXB9, HOXC10, HOXC4, HOXC6, HOXD1, HOXD12, HOXD3, HOXD4, HPSE, HPSE2, HR, HRH1, HS3ST1, HS6ST1, HSD17B14, HSP90AA1, HSPA1A, HSPA1L, HSPA2, HSPB6, HSPB7, HSPG2, HTR1A, HTR1B, HTR1E, HTR2A, HYAL2, HYLS1, IBSP, ICAM2, ICAM5, IDO2, IER5, IFFO1, IFI16, IFIH1, IFIT1B, IFIT2, IFNL3, IFNL4, IFRD1, IFT38, IFT88, IGF2BP2, IGF2R, IGFBP1, IGFL3, IGFL4, IGSF10, IGSF21, IGSF9, IHO1, IL10RA, IL15RA, IL16, IL17B, IL17RD, IL17REL, IL18R1, IL18RAP, IL1R1, IL20, IL20RA, IL21, IL22RA2, IL23A, IL23R, IL25, IL33R, IL36R, IL4, IL6R, IL9, ILDR1, INHA, INHBA, INPPL1, INSC, INSL4, INSL5, INSM1, IQCF3, IQCF5, IQSEC1, IRAG1, IRF6, IRS1, IRS2, IRX1, ISL2, ISLR, ISLR2, ITGAM, ITGB2, ITIH4, ITPRIP, IZUMO1R, JAK3, JAKMIP3, JAM2, JAML, JOSD1, JPH4, JUP, KANK2, KASH5, KATNIP, KAZALD1, KAZN, KBTBD12, KBTBD13, KCNA2, KCNA3, KCNA5, KCNA6, KCNAB1, KCNAB3, KCNC2, KCND2, KCND3, KCNF1, KCNG1, KCNH2, KCNH7, KCNIP4, KCNJ1, KCNJ15, KCNJ3, KCNK16, KCNK18, KCNK2, KCNMA1, KCNMB2, KCNMB3, KCNN1, KCNN3, KCNN4, KCNS1, KCNS3, KCNU1, KCNV1, KCNV2, KCP, KDF1, KDM2B, KDM3A, KDM6B, KEAP1, KHDC1, KHDC1L, KHK, KIAA0040, KIAA0930, KIAA2012, KIF11, KIF12, KIF16B, KIF17, KIF25, KIF5A, KIFC1, KISS1, KLF2, KLHDC7A, KLHDC9, KLHL1, KLHL14, KLHL3, KLHL38, KLHL40, KLHL8, KLLN, KLRD1, KRABD3, KRT1, KRT2, KRT20, KRT34, KRT40, KRT6A, KRT6C, KRT72, KRT74, KRT75, KRT78, KRT79, KRT82, KRT83, KRTAP10-6, KRTAP2-3, KRTAP4-2, KRTAP5-9, KSR1, KTI12, KY, LALBA, LAMA4, LATS1, LAYN, LBP, LBX2, LCE3A, LCK, LCN8, LCNL1, LCP1, LCTL, LDB2, LDB3, LDLRAD4, LEFTY1, LEFTY2, LELP1, LEMD2, LENG9, LEP, LETM1, LFNG, LGALS9, LHFPL7, LHX8, LIFR, LIMK2, LIMS2, LIPE, LIPJ, LIPM, LIPN, LMF1, LMNA, LMO1, LMO3, LONRF2, LOXL3, LPA, LPAR2, LPCAT2, LPIN3, LRAT, LRATD1, LRFN1, LRIT1, LRRC10B, LRRC18, LRRC2, LRRC34, LRRC43, LRRD1, LRRIQ4, LRRN4CL, LTBP3, LTBP4, LTBR, LVRN, LY6G5C, LY6K, LY75, LY86, LYNX1, LYPD3, LYPD6B, LYVE1, LYZL6, M1AP, MAB21L3, MACC1, MACROH2A2, MADD, MAFA, MAGI1, MAGOH, MAJIN, MALSU1, MAMDC2, MAMDC4, MAML1, MAP2, MAP2K3, MAP2K5, MAP3K13, MAP3K5, MAP4K1, MAPK12, MAPK8IP1, MAPK8IP2, MARK4, MARVELD3, MAST4, MAT2B, MATN4, MB, MBL2, MBNL2, MBOAT4, MC2R, MCHR1, MCHR2, MED7, MEDAG, MEF2D, MEGF11, MEI1, MEN1, MEP1B, MEPE, MFAP1, MFHAS1, MFSD1, MGA, MGAT4C, MGAT4D, MGAT5B, MGMT, MGP, MICAL1, MICAL3, MICALL2, MIER2, MINAR2, MITF, MKS1, MLC1, MLLT6, MLNR, MLPH, MMEL1, MMP15, MMP19, MMP25, MN1, MNMIP1, MNS1, MOCS3, MOGAT3, MORN3, MORN4, MOSPD3, MOV10L1, MOXD1, MPDU1, MPEG1, MPI, MPO, MPP7, MRGPRD, MRGPRF, MROH2B, MRPL1, MRPL28, MST1R, MSTN, MSX2, MT1A, MT1HL1, MTHFR, MTMR7, MTMR9, MUC17, MUC21, MUCL1, MUCL3, MXI1, MXRA8, MYBPC1, MYF5, MYH11, MYH3, MYH8, MYLK4, MYMK, MYO10, MYO15A, MYO16, MYO18A, MYO18B, MYO1H, MYOC, MYOCD, MYOD1, MYOG, MYOZ1, MYRF, MYT1L, NAB1, NAGLU, NANOGNB, NANOS2, NAT1, NAT2, NAV1, NAV2, NBEA, NBEAL1, NBL1, NCAM1, NCAM2, NCF2, NCKAP1L, NCR3LG1, NDN, NDUFAF1, NDUFS2, NEDD4L, NEFM, NEGR1, NEIL1, NELFA, NETO1, NEU4, NEUROG1, NFAM1, NFASC, NFIA, NFIX, NFKBIB, NFYB, NGF, NHEJ1, NHLH1, NHLRC1, NHSL3, NIBAN1, NKAPL, NKPD1, NKX2-3, NKX2-5, NKX2-6, NKX2-8, NKX3-1, NLGN2, NMBR, NME2, NME9, NMNAT2, NMT2, NMU, NNAT, NOL10, NOL4L, NOM1, NOS1, NOS2, NOTCH4, NOTO, NOX4, NOX5, NPBWR1, NPC1L1, NPDC1, NPM2, NPPC, NPR3, NPSR1, NPY, NR0B2, NR1I2, NR2F2, NR3C1, NR4A1, NR4A2, NREP, NRG1, NRGN, NRIP3, NRTN, NRXN2, NSMAF, NT5C1A, NT5DC3, NT5E, NTF3, NTM, NTMT2, NTN5, NUP155, NUPR1, NXPH2, OAF, OAS1, OAS2, OBSL1, OC90, ODAD1, OLFM1, OLFML1, OLFML2B, OLFML3, OLIG2, ONECUT2, OPRL1, OPRM1, OR10K2, OR13C3, OR13F1, OR2A12, OR2A2, OR2K2, OR2L13, OR2V2, OR4F15, OR4M2, OR52L1, OR6B1, OR6C3, OR6K6, OR6V1, OR7D4, ORMDL3, OSBPL5, OSGEPL1, OSM, OTOG, OTOGL, OTOR, OTOS, OTUB1, OTX2, OVOL1, OXTR, P2RX4, P2RY13, P2RY14, P2RY6, P4HA3, PABPN1L, PACC1, PADI4, PAGR1, PALLD, PANX3, PAOX, PAPLN, PAPOLB, PAQR5, PARVA, PARVG, PAX1, PAX2, PAX3, PAX5, PAX6, PAX7, PBOV1, PCDH10, PCDH12, PCDH17, PCDH18, PCDH20, PCDHA10, PCDHA12, PCDHA2, PCDHA3, PCDHA6, PCDHA7, PCDHA8, PCDHAC1, PCDHAC2, PCDHB10, PCDHB12, PCDHB13, PCDHB14, PCDHB15, PCDHB2, PCDHB4, PCDHB5, PCDHB6, PCDHB7, PCDHB8, PCDHGA11, PCDHGA2, PCDHGA3, PCDHGA5, PCDHGA6, PCDHGA7, PCDHGA8, PCDHGB1, PCDHGB2, PCDHGB3, PCDHGB5, PCDHGB6, PCDHGB7, PCGF3, PCID2, PCP4, PCP4L1, PCSK1, PCSK4, PDE1C, PDE4A, PDE4B, PDE4C, PDE4D, PDE4DIP, PDE6B, PDGFRA, PDGFRL, PDHA2, PDHX, PDK2, PDPK1, PDZD2, PDZRN4, PEAR1, PEBP4, PENK, PERM1, PEX11A, PEX19, PFKP, PFN3, PGBDF, PGC, PGLYRP1, PHACTR2, PHETA2, PHF11, PHF14, PHGR1, PHLDB1, PHLDB2, PHPT1, PHYHIP, PI3, PID1, PIGQ, PIK3R5, PIK3R6, PIPOX, PITPNM2, PITPNM3, PITX2, PKD1L2, PKD2L2, PKDREJ, PKHD1L1, PKN1, PKNOX2, PKP1, PLA1A, PLA2G12B, PLA2G1B, PLAAT5, PLAT, PLBD1, PLCE1, PLCZ1, PLEC, PLEK2, PLEKHD1, PLEKHG1, PLEKHG2, PLEKHG5, PLEKHH2, PLEKHS1, PLIN4, PLPPR1, PLPPR2, PLPPR4, PLS1, PLSCR2, PLTP, PLVAP, PLXNB1, PLXNB2, PMP22, PNMA8B, PNOC, PNPO, POM121L12, POM121L2, PON2, POSTN, POT1, POTEA, POU2AF1, POU2AF3, POU2F3, POU4F1, PPARA, PPARGC1A, PPFIA4, PPFIBP2, PPP1CC, PPP1R12C, PPP1R14A, PPP1R26, PPP2CB, PRDM13, PRDM14, PRICKLE2, PRKAG3, PRKAR1B, PRKCE, PRKCZ, PRKD2, PRMT8, PROB1, PROCA1, PROM2, PROP1, PRR15L, PRR16, PRR18, PRR23A, PRR23C, PRR29, PRR35, PRR5, PRRT1, PRSS33, PRSS35, PRSS41, PRSS54, PRSS8, PSD3, PSKH2, PSMB11, PSMB2, PSMB8, PSTK, PTCHD3, PTGDR, PTGER1, PTGER2, PTGES, PTGR3, PTK2B, PTN, PTPN21, PTPN22, PTPRCAP, PTPRE, PTPRR, PTX3, PXMP4, PXN, PYCARD, PYGM, QTGAL, R3HDML, RAB11FIP1, RAB17, RAB19, RAB27B, RAB3IL1, RAB5C, RABIF, RAG1, RALBP1, RAPGEF1, RAPGEF5, RAPGEFL1, RARB, RASA3, RASD1, RASGRP3, RASIP1, RASL11B, RASSF10, RASSF2, RASSF5, RASSF9, RBFOX3, RBM47, RBMS3, RBP4, RBP5, RBP7, RBPMS, RCAN1, RCAN2, RCCD1, RCN3, RD3, REC8, REEP1, RETREG1, RFWD3, RGMA, RGS1, RGS10, RGS11, RGS12, RGS13, RGS14, RGS2, RGS20, RGS22, RHBDD1, RHBDF2, RHBG, RHEB, RHOBTB1, RHOD, RHOT2, RIN2, RIPK3, RIPK4, RIPOR2, RNASE6, RNASEH2B, RNASEL, RND3, RNF150, RNF207, RNF208, RNF212, RNF216, RNF220, RNLS, ROBO3, RPAP1, RPH3AL, RPL39L, RPL3L, RPLP1, RPS6KA1, RPSA2, RRBP1, RSAD2, RSPH9, RTN3, RUNX1, RUNX1T1, RUNX2, RUSC1, RUSC2, RWDD3, RXFP3, RXRA, RXRB, S100A16, S100Z, S1PR4, SACK1A, SACK1B, SACK1F, SALL3, SALL4, SAMD13, SARS2, SATB2, SAXO4, SAXO5, SBNO2, SBSN, SCAF11, SCAMP2, SCAND3, SCARA5, SCD5, SCGB1C1, SCGB2A1, SCGB3A1, SCHIP1, SCML4, SCN11A, SCN2A, SCN9A, SCNN1A, SCRT1, SDCBP2, SDHB, SDK1, SDR42E1, SDR9C7, SEBOX, SEC16B, SEC24B, SEL1L2, SEL1L3, SELPLG, SEMA3A, SEMA3B, SEMA5B, SENP6, SEPTIN9, SERP2, SERPINB1, SERPINB12, SERPINB13, SERPINB3, SERPINF1, SESN3, SF3B5, SFN, SFRP2, SFTA2, SFTPC, SFXN5, SGIP1, SGK1, SGK2, SGPP2, SH2D4B, SH3BP2, SHANK2, SHANK3, SHC1, SHCBP1L, SHISA5, SHISAL2A, SHROOM1, SHROOM3, SIGIRR, SIGLEC1, SIGLEC11, SIM1, SIPA1, SIPA1L2, SKAP1, SKAP2, SKOR2, SLA2, SLAMF7, SLC10A6, SLC11A1, SLC12A6, SLC12A7, SLC12A8, SLC13A3, SLC13A4, SLC13A5, SLC14A1, SLC14A2, SLC15A3, SLC16A12, SLC16A13, SLC17A9, SLC1A7, SLC22A17, SLC22A23, SLC22A4, SLC24A3, SLC24A4, SLC25A51, SLC26A7, SLC26A8, SLC26A9, SLC27A5, SLC27A6, SLC2A14, SLC2A9, SLC30A10, SLC30A2, SLC30A8, SLC34A2, SLC35F4, SLC36A2, SLC36A3, SLC38A11, SLC38A8, SLC39A11, SLC39A13, SLC40A1, SLC4A8, SLC4A9, SLC52A3, SLC5A10, SLC5A12, SLC5A8, SLC5A9, SLC67A1, SLC6A15, SLC6A2, SLC6A9, SLC7A9, SLC9A3, SLC9B1, SLC9C1, SLCO1C1, SLCO4C1, SLCO5A1, SLFN12L, SLFN13, SLIT3, SLITRK1, SMARCAL1, SMARCD2, SMCO2, SMCO4, SMCP, SMCR8, SMIM1, SMIM17, SMIM20, SMIM32, SMPD2, SMPDL3A, SNAPC2, SNAPC5, SNCAIP, SNED1, SNURF, SNX24, SOHLH2, SORBS1, SORBS2, SOST, SOSTDC1, SOWAHA, SOWAHB, SOX5, SOX7, SP100, SP7, SP8, SP9, SPACA4, SPACA6, SPAG9, SPART, SPATA13, SPATA18, SPATA32, SPATC1, SPDYA, SPEG, SPEM1, SPHKAP, SPI1, SPIC, SPINT1, SPMIP5, SPMIP8, SPO11, SPON2, SPRED2, SPRR1B, SPRR2A, SPRR2D, SPRR2G, SPRR3, SPRR4, SPSB1, SPSB4, SPTBN5, SPTLC3, SPTSSB, SQOR, SRCIN1, SRPRB, SRRM1, SRRM2, SRSF10, SSTR4, SSTR5, ST14, ST6GAL1, ST6GALNAC4, ST7, STAG3, STAP1, STARD13, STAT5A, STAT6, STAU2, STEAP4, STIM1, STING1, STK32C, STPG2, STRA6, SULF1, SULT1A1, SULT1A2, SUN5, SWAP70, SYCN, SYNC, SYNGR2, SYNJ2, SYT1, SYT15, SYT6, SYT8, TAC1, TACR3, TACSTD2, TAF4, TAGAP, TAGLN2, TAGLN3, TAL1, TANK, TAP1, TAP2, TARP, TAS1R1, TAS2R41, TAS2R60, TBC1D16, TBC1D8, TBC1D9B, TBKBP1, TBR1, TBX1, TBX15, TBX19, TBX4, TBX5, TBX6, TC2N, TCEA2, TCEA3, TCF7L1, TCIM, TCIRG1, TCL1A, TCP10L, TDRD5, TDRD9, TEAD3, TENM2, TESMIN, TEX26, TEX47, TEX55, TF, TFAP2A, TFAP2B, TFAP2E, TFCP2L1, TFDP1, TFF2, TFF3, TG, TGFB1, TGFBR3, THEM4, THRB, TIFAB, TIGIT, TIMM13, TIMM50, TIMP3, TIMP4, TINAGL1, TIPIN, TJAP1, TK2, TLE2, TLN2, TLR2, TLR4, TLR5, TLX2, TLX3, TM4SF18, TM4SF19, TM4SF4, TMBIM1, TMC2, TMC3, TMC6, TMCC2, TMCC3, TMED1, TMEM108, TMEM119, TMEM125, TMEM130, TMEM132B, TMEM144, TMEM161A, TMEM174, TMEM196, TMEM200B, TMEM201, TMEM222, TMEM26, TMEM266, TMEM272, TMEM39A, TMEM40, TMEM52, TMEM61, TMEM64, TMEM71, TMEM88, TMEM91, TMEM92, TMPRSS13, TMPRSS3, TMPRSS4, TMT1A, TNFAIP6, TNFRSF10A, TNFRSF10C, TNFRSF11A, TNFRSF1B, TNFSF10, TNFSF11, TNFSF13, TNFSF15, TNFSF8, TNK2, TNN, TNNI2, TNS1, TNS2, TOGARAM1, TOX2, TOX3, TPBG, TPD52L1, TPH1, TRAK1, TRARG1, TREML2, TREX1, TRIB2, TRIM17, TRIM36, TRIM38, TRIM4, TRIM41, TRIM42, TRIM58, TRIM62, TRIM65, TRIM71, TRIML1, TRIP10, TRIP6, TRPC3, TRPM1, TRPM2, TRPV3, TRPV4, TRPV6, TSLP, TSNARE1, TSPAN12, TSPAN16, TSPAN18, TSPAN4, TSPAN8, TSPOAP1, TSPYL5, TSSK1B, TTC22, TTC27, TTC39C, TTL, TTLL2, TTLL4, TTLL6, TTN, TTR, TUB, TUBA3C, TUBB4A, TUBB8, TULP4, TVP23A, TWIST1, TWNK, TXNRD1, TYROBP, UBXN10, UGT3A1, UGT3A2, ULK3, UNC5D, UNC93A, UNKL, UPP1, UQCC4, USP2, USP43, USP44, USP46, USP54, USP6, UTS2, UTS2B, VANGL2, VAPA, VASN, VAX1, VDAC3, VDR, VEGFA, VEPH1, VGLL2, VGLL4, VKORC1, VNN2, VRTN, VTI1B, VWA3B, VWF, VXN, WDR33, WDR64, WDR72, WDR90, WDR93, WFDC1, WFIKKN2, WHRN, WIPF1, WIPF3, WNK2, WNK4, WNT1, WNT11, WNT16, WNT2B, WSCD1, WT1, WWP2, WWTR1, XAF1, XBP1, XRCC5, YBX2, ZAP70, ZAR1L, ZBTB12, ZBTB18, ZBTB20, ZBTB22, ZBTB40, ZC3HAV1, ZCCHC14, ZDHHC17, ZEB2, ZFAND4, ZFAT, ZFHX4, ZFP42, ZFR, ZFYVE27, ZIC1, ZIC4, ZIK1, ZKSCAN1, ZNF132, ZNF154, ZNF208, ZNF229, ZNF254, ZNF257, ZNF273, ZNF283, ZNF300, ZNF354B, ZNF358, ZNF37A, ZNF385B, ZNF418, ZNF454, ZNF469, ZNF470, ZNF48, ZNF502, ZNF518B, ZNF532, ZNF540, ZNF549, ZNF550, ZNF560, ZNF573, ZNF574, ZNF583, ZNF584, ZNF606, ZNF608, ZNF628, ZNF649, ZNF662, ZNF671, ZNF681, ZNF717, ZNF718, ZNF728, ZNF750, ZNF782, ZNF805, ZNF814, ZNF830, ZNF98, ZP3, ZPBP, ZSCAN18, ZSWIM2, ZXDC
Column: PATH-265-316-s002.xlsx-Sheet1-Unnamed_3

Paper: PMC11794984 (part 1 of 2)
